Paper: PMC10949532
Source: Rummagene, which extracts columns of genes from supplementary tables. Genes are given as human symbols even where the study used another organism, and not in the table's order.

Column: fcimb-14-1354502.nxml-Table_1-Non-canonical_Regulators
Genes (10): TNFRSF8, TNFSF13B, STAT3, TNFRSF1B, TNFRSF4, CD27, MALT1, TNFAIP3, TNFRSF11A, TBK1
